Paper: PMC11749789
Source: Rummagene, which extracts columns of genes from supplementary tables. Genes are given as human symbols even where the study used another organism, and not in the table's order.

Column: loac035.nxml-Table_1-Unnamed_0
Genes (12): ACSF2, CISD1, CS, DECR1, DHODH, FUNDC2, FXN, GLS, ISCU, NFS1, PDK4, ROS1
